Paper: PMC10781704
Source: Rummagene, which extracts columns of genes from supplementary tables. Genes are given as human symbols even where the study used another organism, and not in the table's order.

Column: 41598_2024_Article_51511.nxml--Target
Caption: flanking an intronic sequence to guarantee that genomic DNA will not be amplified (Table **2**)  Oligonucleotides used for quantification of genes of interestNOS2ARG1CAT1CAT2ODC1AMD1SRMSMSGAPDH
Genes (7): AMD1, ARG1, GAPDH, NOS2, ODC1, SMS, SRM
